Paper: PMC8566369
Gene lists read by software from the paper's tables and supplementary files (Rummagene). Names were converted to human gene symbols, whatever the organism studied; row order is not kept.

Column: Table2.XLSX-Sheet1-Ferroptosis-related_genes_from_he_ferroptosis_database_FerrDb_http_www_zhounan_org_ferrdb
Caption: Click here for additional data file
Genes (240): ABCC1, ACO1, ACSF2, ACSL3, ACSL4, ACVR1B, AGPAT3, AIFM2, AKR1C1, AKR1C2, AKR1C3, ALB, ALOX12, ALOX12B, ALOX15, ALOX15B, ALOX5, ALOXE3, ANGPTL7, ANO6, ARRDC3, ASNS, ATF3, ATF4, ATG13, ATG16L1, ATG3, ATG4D, ATG5, ATG7, ATM, ATP5MC3, ATP6V1G2, AURKA, BACH1, BAP1, BECN1, BID, BMAL1, BNIP3, BRD4, CA9, CAPG, CARS1, CAV1, CBS, CD44, CDKN1A, CDKN2A, CDO1, CEBPG, CHAC1, CHMP5, CHMP6, CISD1, CISD2, CS, CXCL2, CYBB, DDIT3, DDIT4, DNAJB6, DPP4, DRD4, DRD5, DUOX1, DUOX2, DUSP1, EGFR, EGLN2, EIF2AK4, EIF2S1, ELAVL1, EMC2, ENPP2, EPAS1, FADS2, FANCD2, FBXW7, FH, FLT3, FTH1, FTL, FTMT, G6PD, GABARAPL1, GABARAPL2, GABPB1, GCH1, GCLC, GDF15, GLS2, GOT1, GPT2, GPX2, GPX4, HAMP, HAVCR1, HBA1, HELLS, HERPUD1, HIC1, HIF1A, HILPDA, HMGB1, HMOX1, HNF4A, HRAS, HSD17B11, HSF1, HSPA5, HSPB1, IDH1, IFNG, IL33, IL6, IREB2, ISCU, JDP2, JUN, KEAP1, KLHL24, KRAS, LAMP2, LONP1, LPCAT3, LPIN1, LURAP1L, MAFG, MAP1LC3A, MAP3K5, MAPK1, MAPK14, MAPK3, MAPK8, MAPK9, MIOX, MT1G, MT3, MTDH, MTOR, MUC1, MYB, NCF2, NCOA4, NF2, NFE2L2, NFS1, NGB, NNMT, NOS2, NOX1, NOX3, NOX4, NOX5, NQO1, NRAS, OTUB1, OXSR1, PANX1, PCK2, PEBP1, PGD, PHKG2, PIK3CA, PLIN2, PLIN4, PML, PRDX1, PRDX6, PRKAA1, PRKAA2, PROM2, PSAT1, PTGS2, RB1, RELA, RGS4, RIPK1, RPL8, RRM2, SAT1, SCD, SCP2, SELENOS, SESN2, SETD1B, SIRT1, SLC1A4, SLC1A5, SLC2A1, SLC2A12, SLC2A14, SLC2A3, SLC2A6, SLC2A8, SLC38A1, SLC3A2, SLC40A1, SLC7A11, SLC7A5, SNX4, SOCS1, SP1, SQSTM1, SRC, SRXN1, STAT3, STEAP3, STMN1, TF, TFAP2C, TFR2, TFRC, TGFBR1, TLR4, TMBIM4, TNFAIP3, TP53, TP63, TRIB3, TSC22D3, TUBE1, TXNIP, TXNRD1, UBC, ULK1, ULK2, VDAC2, VEGFA, VLDLR, WIPI1, WIPI2, XBP1, YWHAE, YY1AP1, ZEB1, ZFP36, ZFP69B, ZNF419

Column: Table7.XLSX-Figure1-UniCox-Univariate_Cox_regression_analysis_of_ferroptosis-related_DEGs_between_HNSCC_sample_and_matched_adjacent_normal_tissue
Caption: Click here for additional data file
Genes (5): BNIP3, CDKN2A, FTH1, SLC2A3, TRIB3
